Gene lists read by software from the paper's tables and supplementary files (Rummagene). Names were converted to human gene symbols, whatever the organism studied; row order is not kept.

Genes (10): ASNS CCND2 CD40 CDKN1B CHD7 ETV6 ITPKB KDM5A PIK3C2G TP53
Column: cancers-17-01544.nxml-Table_2-Gene_Chi-Squared

Paper: PMC12071154
